Paper: PMC11913435
Gene lists read by software from the paper's tables and supplementary files (Rummagene). Names were converted to human gene symbols, whatever the organism studied; row order is not kept.

Column: ijmm-55-05-05512.nxml-Table_II-Target
Genes (5): AARS1, AK2, KAT8, NEDD4, SIRT3
